Paper: PMC3641350
Gene lists read by software from the paper's tables and supplementary files (Rummagene). Names were converted to human gene symbols, whatever the organism studied; row order is not kept.

Column: cddis2013127a.pdf-4-RUNX2_1
Genes (6): CDKN1A, BBC3, PMAIP1, GAPDH, TCEAL1, BAX
